Paper: PMC2483439
Source: Rummagene, which extracts columns of genes from supplementary tables. Genes are given as human symbols even where the study used another organism, and not in the table's order.

Column: ar2419.nxml--Symbol
Caption: for responders and nonresponders at significance level α < 0.05, as shown in Table **6**  Gene expression analysis by real-time quantitative RT-PCRNFKBIACCL4IL8IL1BTNFAIP3PDE4BPPP1R15AADM
Genes (39): ADAM12, ADM, ASCL1, ATP2A3, CCL3, CCL4, CHRND, CHST3, CXCL2, CXCR4, DDIT4, FBXO7, FOXO3, FSD1, ICAM1, IER3, IL1B, JUN, LAMP5, LGALS13, LTF, LUC7L3, MYO10, NAMPT, NFKBIA, PDE4B, PIGO, PPP1R15A, PTPRD, RAPGEF1, RNF19B, RUNX1, SCN2B, SNCA, SOCS1, SOD2, SRRM2, TNFAIP3, ZFP36L2

Column: ar2419.nxml--Gene_1
Caption: for responders and nonresponders at significance level α < 0.05, as shown in Table **6**  Gene expression analysis by real-time quantitative RT-PCRNFKBIACCL4IL8IL1BTNFAIP3PDE4BPPP1R15AADM
Genes (6): ADAM12, CCL4, FSD1, IL1B, PDE4B, TNFAIP3

Column: ar2419.nxml--Gene_3
Caption: for responders and nonresponders at significance level α < 0.05, as shown in Table **6**  Gene expression analysis by real-time quantitative RT-PCRNFKBIACCL4IL8IL1BTNFAIP3PDE4BPPP1R15AADM
Genes (10): ADAM12, CCL3, CCL4, FSD1, LGALS13, PDE4B, PIGO, PTPRD, RAPGEF1, RUNX1

Column: ar2419.nxml--Gene
Caption: for responders and nonresponders at significance level α < 0.05, as shown in Table **6**  Gene expression analysis by real-time quantitative RT-PCRNFKBIACCL4IL8IL1BTNFAIP3PDE4BPPP1R15AADM
Genes (8): ADM, CCL4, CXCL8, IL1B, NFKBIA, PDE4B, PPP1R15A, TNFAIP3
